Source: Rummagene, which extracts columns of genes from supplementary tables. Genes are given as human symbols even where the study used another organism, and not in the table's order.

Genes (31): AKR1B10, AREG, BCL2L11, C4B, COL7A1, CRISPLD2, EPPK1, GDF15, IL6, IQSEC3, JUP, KLHL20, KSR1, L3MBTL2, LHX6, NOTCH3, NR4A1, OLFM2, P2RY2, POSTN, PRXL2A, RGS16, RRAD, RTN4R, STAT4, STOX2, SYNM, TINCR, TNFSF15, TSKU, VCAN
Column: ganc-05-420.nxml--Gene_Symbol
Caption: diagram shows the number of differentially expressed genes shared between the experimental groups (Figure **1**)  Fold Change of p53 and pRb common gene set cross-talk candidatesLOC387763A_24_p775812RGS16AREGTNFSF15IL-1BOLFM2NR4A1POSTND4S234eIL-6DMNEPPK1IQSEC3PLAC2L3MBTL2LHX6AKR1B10RRADC10orf58BCL2L11COL7A1JUPVCANCRISPLD2STOX2BTG-2P2RY2TSKUC4BRTN4RSTAT4AK124344KLHL20NOTCH3KSR1GDF15LOC654346

Genes (243): ABCA12, ABCG4, ABTB2, ABTB3, ACHE, ADAMTSL1, ADGRG1, AKR1B10, AMER1, ANK1, APC2, APOBEC2, AQP3, AREG, ARG2, ASPA, BCL2L11, BIK, BLNK, BRMS1L, BTG2, C4B, CALB2, CCL2, CCL3, CCL3L3, CEACAM1, CEMIP, CES2, CGN, CHRNA7, CHST2, CLP1, CNNM4, COL27A1, COL7A1, COQ8A, CPE, CRISPLD2, CRYAB, CTSH, CX3CL1, CYFIP2, CYP17A1, CYP2S1, DIPK2A, DLX3, DNAJC18, DNASE1L2, DPYSL4, DRAXIN, DUSP26, EAF1, EGR2, ELL3, ELOVL3, ENC1, EPPK1, ESPN, ETV7, EXO5, FAM43B, FAM90A1, FAM90A10, FAXDC2, FERMT1, FGFBP3, FLG, FRK, FUCA1, GALNT18, GAS2L2, GAST, GCH1, GCHFR, GDF15, GGTLC2, GJB3, GLS2, GNA14, GNAS, GPD1L, GPR155, GPR87, GRK1, HAND1, HAPLN4, HEPACAM, HID1, HLA-DMB, HOXC5, HSPA6, IGFBP3, IL1B, IL1RAP, IL2RB, IL6, INPP5D, IQSEC3, ITIH5, ITPKB, JAG2, JUP, KANK3, KAT2B, KCNJ12, KCNK3, KIF21B, KLHL20, KREMEN2, KRT31, KSR1, L3MBTL2, LAMA3, LAMP3, LCE1A, LCE1C, LCE1D, LCE3B, LGALS7, LHX3, LHX6, LIMK2, LPIN3, LYNX1, MAB21L2, MAFB, MAGEC3, MAPK10, MC1R, MGST2, MTUS2, MXRA5, MYCT1, MYL2, MYL7, MYLK2, MYO6, MYO7A, MYORG, NECTIN1, NECTIN4, NEURL2, NFIA, NGFR, NHERF1, NOTCH3, NR4A1, NRN1L, NSG1, NXPH4, OLFM2, OSBPL6, OSR2, P2RY2, P2RY6, PADI3, PALMD, PANK1, PCDH7, PCSK5, PDE4C, PDK3, PFKFB4, PID1, PIK3C2B, PLA2G10, PLAT, PLCD1, PLCL2, PLTP, PMEPA1, POSTN, POU3F1, PRAP1, PROCR, PRXL2A, PTPN22, PTPRE, RAB38, RASD1, RASD2, RELB, RET, RGMA, RGS16, RILP, RNF128, RNF144B, RPS6KA1, RRAD, RTN4R, S1PR5, SAA1, SAA2, SACK1H, SCAMP5, SCN3B, SEMA3B, SERPINA3, SERPINB5, SERPINE2, SFN, SHC4, SHROOM2, SIRT4, SLAMF8, SLC25A15, SLC29A3, SLC2A5, SLC2A9, SLC38A3, SLC46A1, SLC4A11, SLCO2B1, SNAI3, SNAP91, SPEF1, STAR, STAT4, STOX2, SULF2, SYNM, TAP1, TINCR, TLCD1, TLR3, TMC5, TNFSF15, TP53, TP53I11, TP53I3, TPO, TSKU, TTYH2, USH1C, VCAN, VWCE, VWF, WFDC5, WNT4, ZNF219, ZNF563
Column: ganc-05-420-s002.xlsx-p53-Unnamed_1
Caption: data identified 294-p53, 650-pRb, and 514-p53 + pRb differentially expressed genes (Figure 1C; see **Supplementary Document 1**)

Genes (488): A2M, AARSD1, ACD, ACP5, ACTC1, ACTN2, ACY1, ADAM12, ADAM19, ADAMTS5, ADAMTS9, ADGRF3, ADH1A, ADH1C, AGT, AGTR1, AHNAK, AIDA, AKAP11, AKAP6, AKR1B10, AMOTL2, ANKRD10, ANKRD13A, ANLN, AOPEP, AOX1, APLN, APOBEC3B, AREG, ARHGAP11A, ARHGAP42, ARHGAP6, ARHGDIB, ART5, ARTN, ASF1B, ASPM, ATF3, ATP2A3, ATP6V0E2, AURKA, AURKB, B4GALT1, BAAT, BCL2L11, BEX2, BHLHE40, BIRC5, BLM, BMF, BMP5, BRCA1, BRCA2, BRI3BP, BTG2, BUB1B, C18orf54, C21orf91, C2orf66, C4B, CADM1, CAV1, CBLB, CC2D1A, CCDC13, CCL3, CCNA2, CCNB1, CCNB2, CCND2, CCR1, CD36, CDC20, CDC25C, CDC42EP3, CDCA2, CDCA3, CDCA5, CDCA8, CDH6, CDKN2B, CDKN3, CENPA, CENPE, CENPF, CENPM, CENPQ, CENPU, CENPW, CEP55, CFAP97, CFTR, CHAF1B, CHIT1, CHST11, CHTF18, CIT, CKAP2L, CKS1B, CLDN23, CLDND2, CLEC14A, CLSPN, CNTNAP4, COL14A1, COL1A1, COL3A1, COL4A1, COL4A5, COL5A1, COL5A3, COL7A1, CORIN, CPEB4, CPNE3, CPT1B, CRABP2, CRB3, CRISPLD2, CRYGD, CRYL1, CSF2RB, CTH, CXCL1, CXCL12, CYP1A1, CYP1B1, DACT1, DCLRE1A, DDX11, DEPDC1, DHRS1, DIAPH3, DIO2, DIRAS3, DLGAP5, DNAH7, DNHD1, DPF3, DRD5, DSC2, DTL, DTX4, DTYMK, DUSP4, EMILIN2, EPPK1, EREG, FAM167A, FANCA, FANCI, FBXO32, FCRLA, FEM1B, FGF5, FGFR4, FIRRM, FMOD, FOXE1, FOXM1, FOXP1, FRAS1, FRZB, FST, FZD4, FZD8, GATM, GCKR, GCLC, GDF15, GDNF, GINS2, GINS4, GIPC2, GLA, GLI1, GPC4, GPNMB, GPRC5B, GSDMD, GTSE1, GUCY1A1, H1-5, H2AC15, H2BC21, H3C4, H4C12, H4C3, H4C5, HAVCR2, HES1, HES2, HGF, HMGB2, HMMR, HRK, HS2ST1, HSD11B1, HTATIP2, HTR1B, HTRA3, IAH1, ICAM1, IFI30, IFT25, IL15RA, IL18, IL1B, IL1R1, IL21R, IL24, IL33, IL4R, IL6, INHBE, IQSEC3, IRX4, ITGA6, ITGB3, ITGB8, ITPR1, JADE2, JUP, KBTBD8, KCNE4, KCNMA1, KCNMB2, KHDC4, KIF14, KIF15, KIF20A, KIF26B, KIF2C, KIF4A, KIFC1, KLF9, KLHL20, KLHL24, KLHL41, KLK13, KNL1, KRTDAP, KSR1, L3MBTL2, L3MBTL4, LHX6, LIN7A, LIPG, LMNB1, LMO7, LONRF3, LPAR6, LPGAT1, LRATD1, LRRC51, LY6K, MAP2K3, MAP2K6, MASP1, MCM5, MCUB, ME2, MED22, MEX3B, MFAP4, MID2, MKI67, MKNK2, MMS22L, MSC, MSX2, MYBL1, MYH6, MYO1E, NAA15, NANOS1, NAT1, NAV2, NCAPG, NCAPG2, NDC80, NEFL, NEK3, NF2, NID1, NNT, NOG, NOTCH3, NPR3, NR4A1, NRG1, NSG1, NUDT1, NUF2, NUS1, NUSAP1, ODF2L, OLFM2, OPN1SW, OR2B6, OR52K2, OSBPL7, P2RY2, P4HA3, PAQR4, PARVG, PBK, PCBP3, PCDH7, PCDH9, PCDHB9, PCF11, PCGF5, PCLAF, PDE4DIP, PDK4, PDLIM3, PELI2, PEX11B, PGM2L1, PIEZO2, PIK3R3, PIMREG, PKIB, PKMYT1, PLA2G4A, PLA2R1, PLAC1, PLK1, PLK4, POC1A, POGLUT2, POSTN, PPP4R4, PRC1, PRDM2, PRIM1, PRKAB2, PROP1, PRUNE2, PRXL2A, PSIP1, PSMB7, PTCH1, PTGS2, PTHLH, PTTG1, PTX3, RAB27A, RACGAP1, RAD51AP1, RAD54L, RAPGEF5, RASL12, RASSF7, RB1, RBM15, RGMB, RGS10, RGS16, RGS2, RGS5, RIPOR2, RNASEH2A, RPA3, RPL39L, RRAD, RRAGD, RRM2, RTKN2, RTN4R, RUMY1, S100P, S1PR3, SACK1D, SALL1, SAPCD2, SCG2, SCRN3, SDC2, SDC4, SEMA6D, SESN2, SESN3, SFRP1, SGCD, SGO1, SH3GL2, SH3RF1, SHCBP1, SIPA1L2, SKA1, SLC22A11, SLC25A27, SLC30A3, SLC40A1, SLC6A15, SLC7A8, SLC9A9, SLITRK6, SMC2, SMPD3, SNAI1, SNCA, SOD2, SORD, SOX12, SOX4, SPAG5, SPC24, SPC25, SPHK1, SPNS1, SPRY1, SRARP, SSH3, SSTR1, STAT4, STK32C, STK38L, STOX2, SYNM, TACC3, TARDBP, TBXAS1, TCF19, TENT5A, TFPI2, TGFB3, THBD, TINCR, TIPE3, TJP1, TK1, TMEM14A, TMEM26, TMOD1, TMX4, TNC, TNFRSF21, TNFSF12, TNFSF15, TOP2A, TPX2, TRAM2, TRIB2, TRIM52, TRIP13, TSC22D3, TSKU, TSPAN12, TTC9, TTK, UAP1, UBE2C, UBL3, UGCG, UHMK1, ULBP1, ULBP3, UNC5B, USP36, USP46, VCAN, VLDLR, VMA22, VWA5A, WDHD1, WDR1, WFDC1, WNK1, WNK4, WNT9A, XIRP1, YOD1, ZDHHC13, ZDHHC24, ZIC1, ZNF207, ZNF286A, ZNF311, ZNF432, ZNF503, ZNF789, ZNF93, ZSCAN22, ZWINT
Column: ganc-05-420-s002.xlsx-pRb-Unnamed_1
Caption: data identified 294-p53, 650-pRb, and 514-p53 + pRb differentially expressed genes (Figure 1C; see **Supplementary Document 1**)

Genes (414): A2M, ABCG4, ABTB2, ACHE, ACP5, ACTC1, ACY1, ADAM12, ADAM19, ADAMTS7, ADCK2, AGT, AIDA, AKR1B10, AMOTL2, ANK1, ANKRD10, ANKRD13A, ANKRD33, ANLN, AP1M2, APC2, APLN, APOBEC2, APOBEC3B, AREG, ARG2, ARHGAP6, ASF1B, ASPM, ATF3, ATP10A, ATP2A3, AURKA, AURKB, B4GALT1, BCL2L11, BIK, BIRC5, BLNK, BMAL2, BMF, BMP2, BMPER, BORA, BRCA1, BTG2, BUB1, BUB1B, C18orf54, C2orf66, C4B, CAMKK1, CARD18, CAV1, CBLB, CBX7, CCK, CCL3, CCL3L3, CCNA2, CCNB1, CCNB2, CCND2, CCR1, CD36, CDC20, CDCA2, CDCA5, CDCA8, CDKN2B, CDKN3, CDT1, CEACAM1, CEMIP, CENPA, CENPE, CENPF, CENPM, CENPQ, CENPU, CEP55, CERS6, CHST11, CHST2, CHTF18, CIP2A, CIRBP, CIT, CKAP2L, CKS1B, COL14A1, COL4A1, COL5A3, COL7A1, COQ8A, CPE, CPNE3, CRISPLD2, CRYGD, CTH, CTSH, CX3CL1, CXCL1, CYFIP2, CYP1A1, CYP4F2, DDX11, DEPDC1, DEPP1, DIAPH3, DIRAS3, DLGAP5, DLX3, DNAH7, DPF3, DPYSL4, DRAXIN, DTL, DTYMK, DUOX1, EBI3, ECHDC3, EDNRB, EFNA1, EGR2, EID2B, ELOVL3, EMX1, ENC1, EPG5, EPHB3, EPPK1, EREG, ETV7, EXD2, F11R, FAM167A, FAM181A, FAM20A, FAM43B, FANCA, FANCI, FCRLA, FEM1B, FERMT1, FGFR3, FIRRM, FMOD, FOXL2, FOXM1, FOXP1, FST, FUCA1, G6PC2, GABRQ, GALNT18, GET1, GJB5, GNAS, GPC4, GRHL3, GSDMD, GTSE1, GUCY1A1, H2BC21, HAND1, HAPLN4, HAVCR2, HDAC11, HDGF, HES1, HES2, HGF, HMGB2, HMMR, HOXA11, HSPA6, HTR1B, HTRA3, HUS1B, IAH1, ICAM1, IL12A, IL1B, IL1R1, IL24, IL33, IL6, INPP5D, IQSEC3, ITGB3, ITIH5, JAG2, JUP, KANK3, KCNJ12, KCNJ2, KCNMA1, KIF15, KIF26B, KIF2C, KIF4A, KIFC1, KLK13, KNL1, KREMEN2, KRT14, KRT17, KRT85, L3MBTL2, LAMP3, LDAF1, LHX3, LHX6, LIMK2, LIPG, LMO7, LPAR6, LPGAT1, LRATD1, LY6K, LYNX1, MAB21L2, MAFB, MAPKAPK2, MCM3, MCUB, MDM2, MED22, MKI67, MSC, MXRA5, MYBL1, NANOS1, NAT1, NAV2, NCAPG, NDC80, NECTIN1, NECTIN4, NEFL, NEURL2, NID1, NKD2, NKX2-5, NOG, NR4A1, NRG1, NSD2, NSG1, NUF2, NUS1, NUSAP1, OLFM2, OSBPL6, OSBPL7, OSR2, OXTR, P2RY2, PADI3, PALM2AKAP2, PAPPA, PAQR4, PARPBP, PBK, PCDH8, PCDH9, PCF11, PCGF5, PCLAF, PDE4C, PDK4, PDLIM3, PEX11B, PGAP1, PGAP4, PGF, PHYHIP, PIEZO2, PIK3R3, PIMREG, PKMYT1, PLAT, PLCL2, PLCXD2, PLK1, PLK4, PLTP, PMAIP1, PMEPA1, POC1A, POSTN, PRC1, PRIM1, PRXL2A, PTGS2, PTPRE, PTPRU, PTX3, RAB38, RABGAP1L, RACGAP1, RAD51AP1, RASD1, RASSF7, RB1, RBM38, RBPJ, RGMA, RGMB, RGS16, RGS2, RGS5, RNASEH2A, RNF144B, RPL39L, RPS6KA5, RRAD, RRM2, RRP15, RTKN2, S100P, SAMD9, SCG2, SCN3B, SCRN3, SEMA6D, SERPINB5, SESN1, SFN, SFRP1, SGO1, SH2D4A, SHC4, SHCBP1, SIPA1L2, SIRT4, SLC16A5, SLC25A10, SLC30A3, SLC6A15, SLC7A8, SLITRK6, SMARCC2, SMC2, SNCA, SOD2, SOX4, SPC24, SPC25, SPHK1, SPMIP9, SPRY1, SRI, ST8SIA3, STAR, STK38L, STOX2, STYX, SULF2, SYCN, SYNM, SYNPO, TACC3, TBX1, TCF19, TGFBR3, THBD, TINCR, TJP1, TK1, TLE5, TMCO4, TMEM130, TMEM14A, TNFAIP3, TNFRSF10C, TNFRSF21, TNFSF15, TOP2A, TP53, TPX2, TRA, TRAM2, TREM2, TRIM14, TRIM52, TRIP13, TSKU, TSPAN12, TTK, UACA, UAP1, UBE2C, UGCG, UGT3A1, UHMK1, ULBP1, UNC5B, VCAN, VMA22, VRK1, VWCE, VWF, WDHD1, WDR62, WFDC5, WHRN, WNK4, WNT9A, XIRP1, ZBTB5, ZDHHC24
Column: ganc-05-420-s002.xlsx-p53_pRb-Unnamed_1
Caption: data identified 294-p53, 650-pRb, and 514-p53 + pRb differentially expressed genes (Figure 1C; see **Supplementary Document 1**)

Genes (104): ADAMTS7, ADCK2, ANKRD33, AP1M2, ATP10A, BMAL2, BMP2, BMPER, BORA, BUB1, CAMKK1, CARD18, CBX7, CCK, CDT1, CERS6, CIP2A, CIRBP, CYP4F2, DEPP1, DNAH7, DTL, DUOX1, EBI3, ECHDC3, EDNRB, EFNA1, EID2B, EMX1, EPG5, EPHB3, EXD2, F11R, FAM181A, FAM20A, FGFR3, FOXL2, G6PC2, GABRQ, GET1, GJB5, GRHL3, HDAC11, HDGF, HOXA11, HUS1B, IL12A, KCNJ2, KRT14, KRT17, KRT85, LDAF1, MAPKAPK2, MCM3, MDM2, NECTIN1, NKD2, NKX2-5, NSD2, OXTR, PALM2AKAP2, PAPPA, PARPBP, PCDH8, PGAP1, PGAP4, PGF, PHYHIP, PLCXD2, PMAIP1, PTPRU, RABGAP1L, RBM38, RBPJ, RPS6KA5, RRP15, SAMD9, SESN1, SH2D4A, SLC16A5, SLC25A10, SMARCC2, SPMIP9, SRI, ST8SIA3, STYX, SYCN, SYNPO, TBX1, TGFBR3, TLE5, TMCO4, TMEM130, TNFAIP3, TNFRSF10C, TRA, TREM2, TRIM14, UACA, UGT3A1, VRK1, WDR62, WHRN, ZBTB5
Column: ganc-05-420-s002.xlsx-Interaction_gene_set-Unnamed_1
Caption: data identified 294-p53, 650-pRb, and 514-p53 + pRb differentially expressed genes (Figure 1C; see **Supplementary Document 1**)

Paper: PMC4279439
